Paper: PMC12093568
Gene lists read by software from the paper's tables and supplementary files (Rummagene). Names were converted to human gene symbols, whatever the organism studied; row order is not kept.

Column: emj-46-s1-30.nxml-Table_1-Gene
Genes (6): CYP11B1, CLCN2, CACNA1H, HSD11B2, KCNJ5, CYP17A1
